Source: Rummagene, which extracts columns of genes from supplementary tables. Genes are given as human symbols even where the study used another organism, and not in the table's order.

Genes (43): CD63, PSMB1, CTSF, LIPA, KNG1, ADAM17, MTX1, PIK3AP1, HGSNAT, EHD1, GLA, CTSH, PSEN1, NAGA, ITGA3, PIM1, MRC1, MANBA, PRKAA2, VCL, PSAP, GUSB, TSG101, CTSC, SPOP, TSC2, GBA1, EI24, CNGB1, G6PC1, UBE2L3, STK3, GLB1, ABCD4, OCA2, UBE3C, MAN2B1, CAB39, ASAH2, MYL3, ATG3, PSMB4, CTSO
Column: msphere.00879-24.nxml-TABLE_4-Name

Genes (168): MAN2B1, PSMD11, GRM2, MDM2, PSMA3, CHD8, ARF4, ARFGAP1, HGS, LAMC1, CFL1, RAB11B, UBE2F, VPS41, MAPKAPK2, SPHK1, SOCS4, ASAH2, ARPC3, YKT6, ITCH, NGFR, NRG2, NBR1, MET, KNG1, RB1CC1, ENTPD4, TSG101, NTRK2, ECI2, PHYH, SLK, RAPGEF2, KSR2, UBR5, PSAP, CTSC, PSMB7, WNT2, MYL3, FUCA1, AP2S1, ABCD4, SCD, ZFYVE1, NAGLU, ACACA, VDAC2, GLB1, VASP, DNASE2, RAPGEF1, CCND1, CAB39, PIK3AP1, DDO, TRIP12, GUSB, ADCY8, SESN2, PRKCB, SMAD2, CACNA1B, PRF1, PSMB1, PRKG1, MAP3K4, LIPA, GAPDH, EIF4B, CAPN1, UBE2L3, ACP2, EIF2AK3, BCL3, PSMA2, MRC1, LITAF, ERC1, SCARB2, RALGDS, GLA, TSC2, RGMB, G6PC1, DHRS4, ITGA5, CTNS, IGBP1, FBXW7, RASGRF2, FOXO3, MANBA, IRS1, CUL3, AMFR, TF, CHMP1A, PTPN1, MEGF8, PSMA7, CTSH, PMVK, PIM1, ASPH, AP1B1, HGSNAT, VPS26A, PTAFR, NPR1, CD164, SCP2, RASA1, SYVN1, PEX5, CCNE1, CDC23, ATF4, TTI1, ARHGAP35, NPC2, MLYCD, UBE2H, CTSF, GIT2, FLCN, CTSD, VCL, GBA1, CTSL, STIM1, SGPP1, PDPK1, PRKD1, ATP2A1, INPP5A, MAP3K12, DEGS1, ATP1B1, JAG1, NAGA, CUL1, VPS45, PARD3, EHD1, AGXT, TIAM1, ITGA3, UBE3C, WDFY3, CREB1, GM2A, CTSO, HSD17B4, CD63, CTSS, INSR, CHMP2B, SMC3, VWF, NGF, FLNA, CCNB3, BMPR2, CTSB, PSME4, RYR2
Column: msphere.00879-24-s0002.xlsx-Table_S16-Unnamed_1

Genes (258): FGFR1, BRAP, GBA1, SRC, DVL1, DET1, ARPC5, SCD, EIF4B, PHYH, CHMP4A, HNF4A, SIRT1, GRPR, ULK2, PSMC3, SGK3, SYVN1, ORAI1, EGR1, SMAD4, CACNA1D, NAGPA, ANAPC10, RAB35, PRKD1, UBE2Q1, VHL, PDPK1, SERPINE1, WDR59, RAB10, GBF1, MET, ANAPC15, PSMB7, PSMB5, CAPN1, PSEN1, AGXT, PSMA6, BOC, SMAD2, PRKAA2, VPS26A, TBC1D15, PSD, ABCC4, SCARB2, CAB39, RELA, SLK, NBR1, TCF7L2, CTSF, PHB2, RAB1A, CRK, PRKCA, PPP2R3A, FASN, CTSB, VDAC2, PSMC1, TLR3, WNT1, ZFYVE9, NTRK2, PIKFYVE, PEX10, LITAF, PORCN, PSMA4, EIF2AK3, ARFGAP1, STIM1, HGSNAT, SMC3, CTSO, MALT1, ETS1, CHD8, GSN, STRADA, CHEK1, DUSP5, G6PC1, UBE2L3, CACNA1A, PSMD14, IL21R, CDC37, TSC1, PSMA5, LAMTOR1, DLG1, ACTR2, RASA3, SUFU, FIS1, EIF2AK4, MEF2C, SLC7A5, PSMB4, FZD2, VPS45, UBE4B, NUMBL, PDK1, PEX19, PSMC4, LAMTOR3, APC2, ARPC4, LDLRAP1, ARF4, PSMD11, SLC17A5, CSNK1E, MAPK8, JAG2, NUDT19, SPHK1, NAGA, MTX1, CRHR1, TAX1BP1, GATA4, SCRIB, PSMB3, MMP14, RAB5C, ELOC, ARSB, CTSS, STX12, CHMP2A, PRKCE, CAMK2B, ATP1B1, KRAS, POPDC1, GAPDH, HCN2, AMPH, KSR2, MRC1, CACYBP, CDS1, FOXO1, IRAK4, OXT, UBE2J2, GRM2, ARHGEF12, SMPD1, PLCG1, STAMBP, CHMP2B, ADCY1, ITGA5, NAGLU, JUN, LLGL1, PIK3AP1, DUSP10, PEX13, ARHGAP35, ZFYVE1, KNG1, EIF4E, SUPT20H, NFKBIA, VPS29, PRKCD, PSAP, ACACA, NGFR, POMP, TGFBR1, PSMD6, PEX16, RAPGEF1, VAMP8, PSME3, ABCD4, FLNA, CACNA1B, SIPA1, SOD2, DNM1L, PGLYRP1, FBXO43, KAT2B, ELOB, CHMP1A, SREBF1, AXIN1, GSK3B, PSMA2, DDB1, CSF1, SNAP29, TGIF1, MYL9, NPRL2, MYL3, PDGFA, ARHGEF7, ATG3, CANX, CD36, ECH1, RHOA, PSMB1, UBE3B, EHD1, AKT1, PRKG1, CTSL, RNF41, CTSA, FARP2, PDCD6IP, GLA, CUL2, GUSB, DEPDC5, APC, CTSC, PTPN11, PSMB2, CLTA, STK3, NRBF2, NF2, SKI, CNGB1, ELK1, UBA3, SRF, CUL3, HIF1A, EI24, PIK3C3, PSMC2, PSMD2, RB1CC1, WWC1, MPV17, PFKFB2, GRM3, PDE4A, SPOP, WDR24, CTNNB1, STAT5A, AMACR
Column: msphere.00879-24-s0002.xlsx-Table_S17-Unnamed_1

Genes (472): UBA1, LDLRAP1, GATA4, ERN1, MFN2, GBA1, STX18, TGIF1, DNASE2, RELA, TFDP1, LIMK1, PSAP, CACYBP, SLK, WDR59, PSMD2, MAP3K7, PEX3, CUL2, PRKCI, ANAPC15, RASA3, MTMR14, FARP2, IRAK1, GBF1, IST1, CHMP4A, TUBB, NOS1, RAB8A, PAK3, ATF6B, CNGA2, CTSF, RABEP1, RAB11B, ITPR1, ATG3, ABCC4, RAB5B, DHX33, TSHR, VMP1, CLTA, FGFR1, EIF2AK3, PIM1, NUMBL, PSD, RABGEF1, SACM1L, TBC1D7, SRC, UBE4B, HGSNAT, MAP2K1, AP2M1, NPRL2, ARPC4, NR4A1, PSMC1, CACNA1D, RALA, PSMA1, SKI, XYLT2, SYVN1, CACNA1A, PSMD11, ORAI1, PPP5C, UVRAG, CHEK1, EXOC7, DIAPH1, TOLLIP, GSK3B, ITGA4, CACNA1G, ASAH2, PSMA5, WNT1, UBR5, ARHGEF7, MYB, WASHC4, DLG5, MTOR, VWF, INSR, PPIP5K1, MYL3, AIFM1, PSMD6, PEX19, RPS6KA4, UBE2A, BOC, UBE2L3, RAB7A, FLNA, RASA1, NF1, INPP5E, PDPK1, LGR6, JAG1, PSMB3, LRP2, PLA2G6, EGR1, CAPN1, GNB1, PSMC5, CTSA, ADCY8, STAT5A, ATP2A2, CSNK1E, AMFR, ATF4, IRAK4, NEDD4L, ITPR2, GAPDH, PLK1, CACNA1B, HGS, NTRK2, ELK1, ETS1, PFKFB2, MAPK8, WDR7, UBE4A, ADAM17, PIAS1, PRKCA, HAAO, NOTUM, PKN1, NAGA, MIOS, CBL, AFDN, PHYH, VPS26A, PEX13, GNAQ, SIRT1, ROR1, PDGFA, TELO2, VPS29, ZFYVE1, PIKFYVE, PORCN, SORBS1, ITGB1, MRC1, VPS16, WDR24, ATP2A1, BMPR2, MTX1, CUL3, OPA1, HTR7, LLGL1, AP1B1, G6PC1, RGL1, ARFGAP1, ELOC, ABCC1, DAB2, CTSO, ACACA, MMP14, RAB35, RNF41, MAP9, JAK1, PHB2, CLIP1, BRAP, POMP, RPS6KA5, MAP3K5, SLC17A5, CD63, USP8, USP7, TFAM, RAB1A, GYS1, PSMB4, CTSC, CNGB1, CACNB2, NLK, SHOC2, CAB39, PARD3, RBSN, CDS1, HMGCL, JAG2, TSC1, VPS11, PSMC2, ADCY2, TOMM40, MEF2C, VCL, SLC38A9, PIK3C3, IGBP1, NUDT19, PTPN11, UBA3, CTSS, CTNNB1, KAT2B, CTNND2, SUFU, SLC7A5, STRADA, NRBF2, CHMP1A, EEF2, SREBF1, FLCN, EHD1, BCL3, MAP3K13, MALT1, PSMA4, NCKAP1, CTSL, GRM2, NPC2, MLYCD, AMPH, SIPA1, NPR1, ARSB, SPOP, PTPRF, ECH1, IL21R, ACTR3, PRMT1, CRHR1, ADRA2A, TSC2, UBE2Q1, PSEN2, PSME3, CANX, HCN2, DVL1, GSN, EIF4EBP1, CD36, JUN, PPP1R3A, MAP2K7, DET1, RHOA, INPP4A, RYR2, ARHGEF12, CLTC, HNF4A, EIF4E, MTM1, TAB1, GLA, SLC2A1, NAGPA, SNAP29, MET, FOXO1, PDE4A, RAB2A, PSMB1, SCARB2, PSMD14, PRKCE, FASN, PIK3R4, ARF1, SGK3, SMAD2, PI4KA, MAN2B1, HUWE1, POPDC1, PRKAA2, CCND1, ITGA3, APC, LIPA, ABCD2, SMAD4, CUL1, ENTPD4, AGXT, DEGS1, SNW1, DUSP10, PINK1, PLCG1, CRK, PXN, UBE3B, ECI2, EIF4B, BCL2, RASSF5, KNG1, ADCY1, SRF, ERC1, GUSB, PSMA6, STIM1, ELMO1, SMAD6, UBE2J2, TBC1D15, ABCD4, KSR2, LMNB1, SMC3, ENAH, RAPGEF1, ARPC3, AP1G1, C3, VCP, PARP1, WWP1, ITGA5, KSR1, RB1CC1, KRAS, DEPDC5, PSMC3, HMGCR, PSEN1, CYLD, DUSP5, CHD8, EGFR, NFKBIA, PSMB5, DUSP3, MAP4K4, FIS1, ENDOG, ARHGAP35, CHMP2B, PITX2, FBXW7, ATP1B1, STK3, AXIN1, PRKG1, IRAG1, PDK1, RBCK1, HIF1A, AVPR1A, PSMD4, SMPD2, CTSD, CPEB1, EI24, DLG1, PTEN, MYL9, TLR9, NGFR, NBR1, APC2, FKBP8, PSME4, TRIP12, YAP1, MPV17, EPG5, ARF4, ARF6, MYC, PRPF19, ELOB, VDAC2, NOTCH1, VAMP8, NFKB2, VPS35, RICTOR, EPS15, TAX1BP1, TGFBR1, ZFYVE9, ITPK1, DNM1L, NRF1, LITAF, NPC1, SCRIB, TCF7L2, PSMB2, SCD, SERPINE1, YWHAE, INPP5A, CSNK2B, WWC1, PIK3AP1, EIF2AK4, UBE2K, TSG101, CDC37, EP300, DAPK1, SLC3A2, AKT1, PGLYRP1, SPHK1, SMO, SAE1, STAMBP, CDC20, STX17, ARPC5, PPP2R3A, PLK4, PRKD1, GNA11, CHMP2A, GLB1, CACNA2D3, BMP2, DDB1, SPTA1, SOD2, PGAM5, VHL, CSF1, ARIH1, NPY1R, RAB10, PSMC4, AMACR, ULK2, VPS45, PSMF1, MAP2K3, NAGLU, PDCD6IP, DRD1, NF2, OXT, SMC1A, VPS33A, RBPJ
Column: msphere.00879-24-s0002.xlsx-Table_S18-Unnamed_1

Paper: PMC12039267
